Paper: PMC8514216
Source: Rummagene, which extracts columns of genes from supplementary tables. Genes are given as human symbols even where the study used another organism, and not in the table's order.

Column: GHFBB-14-334.nxml--Name
Caption: (Figure 2). The 10 hub nodes of the main connected component are shown in **table 1**  Hub nodes of the main connected component. Hubs were selected among the queried DEGs. Descriptions were downloaded from STRING database and are summarized. K refers to degreeHNRNPA1CTNNB1U2AF35SRSF4U2AF1L4U2AFBPRBM5SFPQTRA2ATAF15
Genes (9): CTNNB1, HNRNPA1, RBM5, SFPQ, SRSF4, TAF15, TRA2A, U2AF1, U2AF1L4
